Paper: PMC12085574
Gene lists read by software from the paper's tables and supplementary files (Rummagene). Names were converted to human gene symbols, whatever the organism studied; row order is not kept.

Column: 41467_2025_59804_MOESM1_ESM.pdf-4-Primers_used_for_mRNA_RT-qPCR
Genes (9): AXIN1, CCNE1, CDK2, DUSP10, GAPDH, GSK3B, RPL13A, SMAD3, TFPT

Column: 41467_2025_59804_MOESM4_ESM.xlsx-Sheet1-Unnamed_6
Genes (2474): AASS, ABCA13, ABCA3, ABCA4, ABCA7, ABCC1, ABCC11, ABCC2, ABCD1, ABCF2, ABHD1, ABHD15, ABITRAM, ABLIM1, ABRACL, ABRAXAS2, ABT1, ABTB2, ACADL, ACBD6, ACBD7, ACO2, ACOT1, ACOT7, ACOX2, ACSM4, ACTB, ACTC1, ACTL8, ACTR1A, ACTR1B, ACVR2B, ACYP2, ADAM19, ADAM21, ADAM23, ADAMTS1, ADAMTS15, ADAMTS17, ADAMTS3, ADAMTS5, ADAMTS7, ADCY1, ADCY6, ADCY9, ADGRE5, ADGRF1, ADHFE1, ADI1, ADIRF, ADRA1B, ADSS2, AFAP1, AGFG2, AGL, AGPAT5, AHCTF1, AHR, AHSA1, AIMP2, AKAP1, AKAP12, AKAP5, AKAP6, AKIRIN1, AKR1B1, AKR1B10, AKR1C1, AKR1C2, AKR7A3, ALDH3A2, ALG10, ALG11, ALKBH1, ALKBH7, ALPK3, AMBP, AMER1, AMH, AMIGO1, AMIGO2, ANAPC10, ANGEL2, ANGPTL5, ANKH, ANKK1, ANKLE2, ANKRD16, ANKRD22, ANKRD33B, ANKRD34A, ANKRD36, ANKRD40, ANKRD52, ANKRD7, ANKS6, ANO7, ANP32B, ANPEP, ANTXR1, ANXA1, AP1S1, AP2B1, AP5B1, AP5M1, APBB1IP, APCDD1L, APEH, APIP, APLF, APOBEC3C, APOBEC3F, APPL1, AQP3, ARAP1, ARAP3, ARC, AREL1, ARF4, ARF5, ARG2, ARHGAP18, ARHGAP24, ARHGAP26, ARHGAP40, ARHGEF16, ARHGEF37, ARID5B, ARIH1, ARK2C, ARL3, ARL4D, ARL6IP1, ARL6IP5, ARL8B, ARNT2, ARPP19, ARRDC4, ART4, ARVCF, ASB3, ASB5, ASF1A, ASF1B, ASPHD1, ASPNAT, ASXL1, ASXL2, ATCAY, ATF1, ATF6, ATF7IP, ATL1, ATM, ATOH7, ATP1A1, ATP1B3, ATP2A2, ATP4B, ATP5F1B, ATP5MC2, ATP5MC3, ATP5MK, ATP5PB, ATP6V0D1, ATP6V0E1, ATP6V1A, ATP6V1C1, ATP6V1D, ATP6V1G1, ATP9A, ATXN7, AUP1, AVPR2, B3GALNT2, B3GLCT, B3GNT5, B4GALNT1, B4GALNT4, B4GALT5, BAG3, BAIAP2L2, BAMBI, BANF1, BAP1, BATF3, BBIP1, BBLN, BCAR3, BCCIP, BCDIN3D, BCL2, BCL2L11, BCL3, BCL9, BDNF, BEND6, BGN, BICC1, BICRAL, BIRC3, BLACAT1, BLM, BLTP3B, BMP2, BMP2K, BMP6, BMP7, BMPR2, BORCS6, BORCS7, BORCS8, BPGM, BPNT2, BRAT1, BRD3, BRD3OS, BRICD5, BRINP1, BRPF3, BST1, BST2, BTBD2, BTD, BTG2, BTNL9, BYSL, C10orf143, C10orf88, C10orf95, C11orf96, C12orf60, C13orf46, C15orf62, C17orf100, C17orf67, C19orf47, C1GALT1C1, C1QBP, C1QL1, C1QL3, C1QTNF8, C1orf115, C1orf216, C1orf74, C2CD2, C2CD3, C2CD4A, C2orf68, C4orf54, C5AR1, C5orf15, C6orf132, C8orf33, CA13, CA2, CA9, CABLES2, CACNB2, CACUL1, CAD, CALD1, CALM2, CALR, CAMK1, CAMK1D, CAMK2B, CAMK2N1, CAMK2N2, CAMKMT, CAPN6, CAPN8, CAPRIN1, CAPZA1, CARD10, CARD6, CARS1, CASQ2, CASTOR2, CASZ1, CATSPER1, CAVIN1, CAVIN2, CBR3, CBR4, CBX1, CBX2, CBX8, CC2D1A, CCBE1, CCDC102A, CCDC102B, CCDC116, CCDC13, CCDC167, CCDC188, CCDC22, CCDC34, CCDC8, CCDC85B, CCDC85C, CCDC86, CCDC88C, CCDC90B, CCDC9B, CCER2, CCN2, CCN3, CCNA2, CCNB2, CCND2, CCNK, CCNP, CCR1, CD180, CD7, CDC34, CDC42BPB, CDC42BPG, CDC42EP2, CDCP1, CDH15, CDH2, CDHR1, CDK2, CDK6, CDK9, CDKN1A, CDPF1, CDR2L, CDS1, CDYL2, CEACAM19, CEBPZ, CEBPZOS, CELSR2, CELSR3, CEND1, CENPT, CEP120, CEP350, CEP44, CEP89, CES2, CETN2, CFAP300, CFAP53, CFL1, CGN, CHLSN, CHMP1B, CHMP4C, CHMP5, CHORDC1, CHPT1, CHRNB1, CHST1, CHST3, CHST4, CHST7, CIAO1, CIMAP1C, CISD1, CITED2, CITED4, CKS2, CLBA1, CLDN15, CLDN34, CLEC11A, CLEC16A, CLEC9A, CLHC1, CLIC2, CLIC3, CLIC4, CLK1, CLMP, CLPTM1L, CLTRN, CMAS, CMBL, CMC2, CMTM6, CNFN, CNIH1, CNKSR3, CNNM4, CNOT10, CNOT11, CNOT3, CNOT6, CNPY4, CNST, COA4, COBL, COG7, COIL, COL16A1, COL1A1, COL1A2, COL27A1, COL3A1, COL4A1, COL5A2, COL5A3, COL6A1, COL6A2, COL6A3, COL8A1, COLGALT1, COMTD1, COPRS, COPS4, COPS5, COPS6, COPS9, COQ3, COQ9, CORO6, COX10, COX20, COX5A, COX5B, COX7A2L, CPA6, CPD, CPE, CPLX1, CPNE2, CPNE7, CPPED1, CPQ, CPSF1, CPZ, CRACDL, CRAMP1, CREB3L1, CREB3L2, CREBL2, CREG1, CRIM1, CRIPT, CRISPLD2, CROCC, CRY1, CRYBG1, CS, CSE1L, CSF1, CSPG4, CSRP1, CST3, CSTA, CSTF3, CSTPP1, CTDSP2, CTSC, CTSF, CTTNBP2NL, CTXN1, CUBN, CUEDC1, CUEDC2, CUL9, CWC27, CXCL16, CXCL2, CXCL3, CXCL6, CYB561, CYB5B, CYC1, CYCS, CYGB, CYP1B1, CYP26B1, CYP27B1, CYP4F11, CYP4F22, CYP4F3, CYP4V2, CYP51A1, CYREN, CYTIP, DAD1, DAGLA, DCHS1, DCHS2, DCTN6, DCUN1D3, DDA1, DDAH1, DDI1, DDIT4, DDN, DDX1, DDX19B, DDX21, DDX47, DDX49, DDX50, DDX53, DEF6, DEFB124, DEK, DENND3, DEPP1, DESI1, DGCR6, DGCR6L, DGKD, DGLUCY, DHRS13, DHRS3, DHRS4L2, DHTKD1, DHX29, DHX38, DHX58, DICER1, DIP2C, DIPK2A, DIRAS3, DISP2, DKC1, DKK1, DLG5, DLL4, DLST, DMTF1, DNAAF10, DNAH1, DNAH14, DNAH6, DNAJB1, DNAJC1, DNAJC11, DNAJC12, DNAJC24, DNASE1L1, DNER, DNHD1, DNMBP, DNTTIP2, DOCK11, DOCK3, DOCK5, DOK7, DOLK, DPH2, DPP9, DPY19L3, DPY19L4, DPY30, DPYD, DPYSL2, DPYSL3, DRAM1, DSE, DSG3, DSP, DST, DTD1, DUSP1, DUSP16, DUSP3, DUSP4, DUSP5, DUSP7, DVL1, E2F7, EDF1, EEF2, EEFSEC, EEIG1, EEPD1, EFCAB7, EFHC1, EFNA3, EFNA5, EFNB1, EFNB3, EHD3, EIF1, EIF2AK4, EIF2B4, EIF3E, EIF3H, EIF3I, EIF4E, EIF4ENIF1, EIF5A, EIF5A2, EIF5AL1, EIF5B, ELFN2, ELK3, ELK4, ELL2, ELOA, ELOVL4, ELP6, EMB, EMC7, EMILIN1, EML4, EML6, EMP1, ENDOD1, ENHO, ENO2, ENOSF1, ENPP1, ENPP4, ENTREP1, EPAS1, EPB41L1, EPB41L4B, EPGN, EPHB4, EPS8, EPS8L2, ERBB3, EREG, ERGIC1, ERGIC2, ERH, ERMP1, ERN1, ERO1B, ERRFI1, ERV3-1, ERVMER34-1, ESAM, ESR2, ETFDH, ETFRF1, ETNK1, EVI2B, EVPL, EXD3, EYA1, F12, F2RL1, F2RL2, F2RL3, F3, FAAH, FABP4, FABP5, FADS1, FAF1, FAHD1, FAHD2B, FAM117A, FAM120C, FAM131C, FAM149B1, FAM162A, FAM167A, FAM169A, FAM171A1, FAM171A2, FAM171B, FAM180A, FAM234B, FAM241A, FAM24B, FAM32A, FAM3D, FAM81A, FAM89A, FAM8A1, FANCL, FARP2, FARSB, FAT1, FAT2, FAXDC2, FBF1, FBLIM1, FBLN1, FBN2, FBXL14, FBXL7, FBXO11, FBXO2, FBXO33, FBXO36, FBXO45, FBXO8, FBXW10B, FBXW9, FCGBP, FCHSD2, FDXR, FEM1A, FEM1C, FER, FGD1, FGD6, FGF9, FGFBP3, FHOD3, FIBIN, FIS1, FITM2, FKBP10, FKBP15, FKBP4, FLCN, FLG, FMNL3, FNBP1, FNBP1L, FNDC3A, FNDC9, FOS, FOSB, FOSL2, FOXA1, FOXC1, FOXD1, FOXF1, FOXF2, FOXJ2, FOXK2, FOXN3, FOXO1, FOXO6, FRK, FRRS1, FRY, FSCN2, FSIP2, FSTL3, FSTL4, FTH1, FTL, FTO, FUNDC1, FZD5, FZD7, GABARAPL1, GABRE, GABRR2, GADD45B, GALNT10, GALNT6, GAMT, GAPDH, GAS1, GAS2L1, GATM, GBE1, GCC1, GCNT3, GDF11, GDF7, GDI1, GEMIN6, GFOD2, GGA1, GGA2, GGCX, GGPS1, GHITM, GID4, GIMAP2, GINM1, GINS2, GJA1, GJB3, GJB5, GJC2, GJD3, GLDC, GLI1, GLI3, GLIPR1, GLO1, GLP2R, GLRA2, GLRX5, GLS, GLUL, GLYAT, GLYATL2, GMEB2, GMPPB, GMPR, GNAI1, GNAL, GNAO1, GNAS, GNAT1, GNAT3, GNAZ, GNB4, GNG11, GNPAT, GNPTAB, GOLGA7B, GOLPH3L, GOLT1B, GOT1, GP1BA, GPAT4, GPATCH2, GPATCH3, GPBP1L1, GPC1, GPC6, GPD2, GPR135, GPR137B, GPR153, GPR160, GPR173, GPR37, GPR75, GPR87, GPRC5A, GPRC5D, GPRIN1, GREB1, GREB1L, GRHL1, GRIPAP1, GRK5, GRPEL1, GRPEL2, GRWD1, GSDMC, GSK3A, GSTA4, GSTM4, GTF2F1, GTF2F2, GTF3C3, GTF3C6, GUK1, GVQW3, GYPC, GZF1, H1-0, H1-1, H1-10, H1-3, H1-5, H2AC16, H2AC21, H2AC25, H2AZ1, H2AZ2, H2BC12, H2BC13, H2BC14, H2BC15, H2BC3, H2BC4, H2BC6, H2BC9, H3-3B, H3-4, H3-7, H3C1, H3C11, H3C12, H3C7, H4C13, H4C16, H4C5, H4C6, H6PD, HACD3, HACL2, HADHA, HADHB, HAPLN1, HAUS5, HBA1, HBA2, HCAR2, HCN2, HDAC1, HDAC6, HDGF, HEATR5A, HEATR5B, HEBP1, HECTD1, HECW2, HEG1, HELLS, HERC5, HES2, HEY2, HGH1, HHEX, HHIP, HHIPL2, HIBADH, HIBCH, HIGD1B, HIGD2A, HINT3, HIP1, HIRIP3, HKDC1, HLA-C, HLF, HLX, HMG20B, HMGA2, HMGN1, HMGN2, HMGN4, HMGN5, HMGXB3, HMOX1, HMSD, HNRNPA1L3, HNRNPUL2, HOMEZ, HOXA3, HOXA5, HOXA7, HOXA9, HOXB2, HOXB9, HOXC13, HOXC8, HOXC9, HOXD13, HPCAL1, HRCT1, HRH1, HRNR, HS1BP3, HS2ST1, HS3ST1, HS3ST2, HSD11B2, HSF1, HSP90AA1, HSP90AB1, HSP90B1, HSPA13, HSPA1B, HSPA5, HSPA8, HSPA9, HSPB8, HSPD1, HSPE1, HTR1B, HTRA1, HTRA3, HYAL1, HYAL2, HYAL4, HYDIN, HYLS1, IARS2, ICE1, ID1, ID2, ID3, IDH1, IER2, IER3IP1, IER5, IER5L, IFFO2, IFI30, IFIH1, IFIT1B, IFNAR1, IFNE, IFRD2, IFT140, IFT43, IFT57, IFT70A, IGDCC3, IGF2BP3, IGF2R, IGFBP1, IGFBP2, IGFBP4, IGFBP5, IGFL1, IGIP, IGSF9B, IK, IKBIP, IL13RA2, IL27RA, IL31RA, ILDR2, IMPACT, IMPG2, INAFM2, INF2, INTS13, IPO11, IPO7, IPO8, IPO9, IPPK, IQGAP3, IRAK1BP1, IRF2BP1, IRF2BPL, IRS1, IRX1, IRX2, ISCA1, ISG15, ISL1, ITFG2, ITGA10, ITGA3, ITGA5, ITGA6, ITGB1, ITGB1BP1, ITGB5, ITGB8, ITPKB, ITPR2, JAG1, JARID2, JHY, JPH1, JPH2, JUNB, KATNIP, KAZALD1, KBTBD2, KBTBD6, KBTBD8, KCMF1, KCNB1, KCND1, KCNE4, KCNE5, KCNJ12, KCNJ2, KCNK1, KCNK12, KCNK6, KCNMA1, KCNMB4, KCNN4, KCNS3, KCNV1, KCTD1, KCTD5, KCTD9, KDELR3, KDM2B, KDM5A, KHDC4, KHDRBS3, KHK, KIAA0319L, KIAA1217, KIAA1328, KIAA1614, KIAA1671, KIAA2013, KIF13B, KIF15, KIF20A, KIF24, KIF26A, KIF3B, KIF3C, KIF5B, KIFBP, KLF14, KLF15, KLF17, KLF5, KLF9, KLHDC2, KLHL11, KLHL18, KLHL22, KLHL27, KLHL29, KLHL42, KLK1, KLRC3, KLRG2, KPNA3, KPNA4, KPNA6, KPRP, KREMEN1, KRR1, KRT14, KRT16, KRT2, KRT34, KRT5, KRT6A, KRT7, KRT75, KRT9, KYNU, L1CAM, LAD1, LAMA5, LAMB1, LAMB2, LAMC1, LAMC2, LAMC3, LAMP2, LANCL2, LAPTM4A, LAPTM4B, LARP1B, LATS2, LBH, LCLAT1, LCOR, LCT, LDOC1, LEPROTL1, LETM1, LGALS3BP, LHFPL2, LHFPL4, LHX4, LITAF, LLGL1, LMAN1, LMAN1L, LMAN2, LMCD1, LMOD1, LNP1, LNX2, LOX, LPAR1, LPCAT3, LPIN1, LPP, LRFN1, LRFN3, LRIG3, LRP1, LRP11, LRP1B, LRP6, LRPPRC, LRRC1, LRRC26, LRRC3, LRRC45, LRRC59, LRRC8C, LRSAM1, LSP1, LTBP4, LTBR, LURAP1, LURAP1L, LY6D, M6PR, MAB21L2, MACC1, MACROD1, MADD, MAF, MAFB, MAFK, MAGEF1, MAML2, MAML3, MAN1A1, MAN2A1, MANF, MAOB, MAP1LC3C, MAP2K2, MAP3K1, MAP3K10, MAP3K14, MAP3K20, MAP3K21, MAP3K4, MAP6, MAP9, MAPK6, MAPK8IP2, MAPRE1, MAPRE3, MARCHF3, MARCHF4, MARCHF9, MARCKS, MARS1, MAST1, MAT2A, MB21D2, MBLAC2, MBP, MBTPS2, MC1R, MCAM, MCAT, MCC, MCM5, MCM6, MCOLN1, MCPH1, MCUB, MCUR1, MDFI, MDFIC, MDGA1, MDH2, ME1, ME2, MED1, MED12, MED13, MED21, MED31, MEF2D, MEGF6, MEGF9, MEMO1, MESD, METAP1, METRN, METTL16, MEX3A, MFN2, MGAT4A, MGST1, MIA3, MICAL2, MICALL1, MICALL2, MICU2, MINAR1, MINK1, MIOS, MIPEP, MIS18BP1, MKI67, MKNK2, MKRN3, MLYCD, MMADHC, MMD, MMP15, MMP17, MMP2, MMP24, MMRN2, MN1, MNS1, MNX1, MOB2, MOB3B, MOCOS, MPG, MPHOSPH6, MPL, MPRIP, MPV17, MPZL2, MRC2, MROH9, MRPL12, MRPL20, MRPL27, MRPL3, MRPL33, MRPL35, MRPL37, MRPL4, MRPL41, MRPL44, MRPL51, MRPL54, MRPS10, MRPS15, MRPS17, MRPS18A, MRPS23, MRPS28, MRPS35, MRPS7, MRTO4, MSC, MSH2, MSI2, MSL2, MSN, MSRB2, MSX1, MTA3, MTARC1, MTF1, MTFP1, MTMR9, MTPAP, MTPN, MTSS2, MUL1, MVB12B, MXD4, MYBPC2, MYBPH, MYCBP2, MYEF2, MYH3, MYH9, MYLIP, MYO1E, MYORG, MYPN, MYRFL, MZT1, N4BP1, NAA15, NAA16, NAA30, NAALADL1, NACA, NAGLU, NALF1, NAMPT, NANOS1, NANP, NAP1L5, NAPG, NARS1, NAT14, NAXE, NBAS, NBPF1, NCAPD2, NCKAP5, NCOA6, NCOA7, NCR3LG1, NDUFA8, NDUFA9, NDUFAB1, NDUFAF4, NDUFAF7, NDUFB7, NDUFS3, NDUFV2, NEBL, NECTIN1, NECTIN2, NECTIN3, NEGR1, NEIL3, NEK7, NELFB, NES, NET1, NEURL1, NFKBIA, NFKBIE, NFYB, NGF, NHERF1, NHSL2, NHSL3, NICN1, NIFK, NIN, NINJ1, NIPAL1, NKAIN1, NKD1, NKIRAS2, NKPD1, NKX3-1, NKX3-2, NLE1, NLGN2, NLRP14, NMT1, NNMT, NOC2L, NOCT, NOD1, NOG, NOP10, NOP14, NOP56, NOS1AP, NOS3, NOTCH1, NOTCH2, NPAS2, NPC1, NPDC1, NPL, NPR1, NPRL2, NPTX1, NPTX2, NPTXR, NPW, NQO2, NR0B1, NRARP, NRAS, NRDE2, NRG1, NRG4, NRIP1, NRIP2, NSMAF, NSUN3, NT5C3B, NT5DC1, NT5DC2, NT5DC3, NT5M, NTN3, NTNG2, NTSR1, NUAK1, NUAK2, NUCB1, NUCKS1, NUDC, NUDT14, NUDT15, NUDT16, NUP133, NUP155, NUP210, NUP93, NUS1, NXPH4, OAF, OAS3, OBSCN, OBSL1, ODC1, OMD, ONECUT2, OPA3, OR2AG1, OR2M3, OR2W3, ORAI1, OSBPL1A, OSBPL7, OSGIN1, OSGIN2, OSR1, OST4, OSTF1, OSTM1, OTUD3, OVCH1, OVGP1, OXA1L, OXSR1, P3H3, P3H4, PABPC1L, PACRGL, PACS1, PACSIN3, PAIP2B, PALB2, PAPPA, PAQR7, PAQR8, PARD6B, PARD6G, PARK7, PARP1, PARP14, PARP3, PARP4, PARVA, PATE1, PAXIP1, PCARE, PCBD2, PCDH7, PCDH9, PCDHB10, PCDHB13, PCDHB16, PCDHB2, PCDHGB4, PCGF1, PCIF1, PCNX2, PCOLCE, PCOLCE2, PDE11A, PDE4D, PDE7B, PDIA3, PDK3, PDK4, PDLIM3, PDLIM4, PDLIM5, PDLIM7, PDRG1, PDXP, PDZD2, PDZK1IP1, PDZRN3, PEBP1, PECR, PELP1, PEX14, PFDN1, PFN4, PGAM1, PGGHG, PGK1, PGLS, PGM2L1, PGRMC1, PHB2, PHF13, PHF20, PHLPP2, PIANP, PIGF, PIGL, PIGO, PIGS, PIGZ, PIK3CA, PIK3R1, PIK3R4, PIM3, PIRT, PITX1, PJA2, PKD2, PLA2G4A, PLAGL2, PLCB4, PLCG2, PLCL2, PLCXD3, PLD3, PLEC, PLEK2, PLEKHA2, PLEKHA3, PLEKHA4, PLEKHG3, PLEKHH1, PLEKHH2, PLGRKT, PLLP, PLPP3, PLXNA3, PLXND1, PM20D2, PML, PMM2, PMS2, PNLIPRP3, PNMA1, PNMA2, PNMA6A, PNP, PNPLA2, PNPLA3, PNPT1, PNRC2, PODXL2, POFUT1, POLA2, POLB, POLE4, POLR1C, POLR1F, POLR2C, POLR2K, POLR3K, POLRMT, POMGNT1, POMGNT2, POMP, POMT2, POTEF, POU5F2, PPARA, PPFIBP2, PPIF, PPIL1, PPL, PPM1B, PPM1D, PPM1G, PPM1H, PPM1J, PPM1M, PPM1N, PPP1CB, PPP1R13B, PPP1R14B, PPP1R14C, PPP1R15A, PPP1R1B, PPP1R3E, PPP1R3F, PPP1R9B, PPP2CA, PPP4R3B, PPP6R1, PPWD1, PRDM1, PRDX2, PREPL, PREX1, PRICKLE1, PRICKLE4, PRKCE, PRKCH, PRKCI, PRKD2, PRKD3, PROB1, PROSER2, PRPH, PRPS1, PRR15, PRR19, PRR22, PRR33, PRRT2, PSAPL1, PSD4, PSKH1, PSMA1, PSMB1, PSMB7, PSMD14, PSMD3, PSMD8, PSME2, PSME4, PSMG4, PSTPIP2, PTCD2, PTCH2, PTCHD1, PTGDS, PTGER2, PTGER4, PTGES, PTGFRN, PTGR1, PTPN21, PTPN4, PTPN9, PTPRE, PTPRJ, PTRHD1, PTS, PTX3, PURA, PVRIG, PXDN, PXMP2, PYGO2, PYROXD1, QRFPR, QRSL1, QSOX1, QSOX2, R3HDM4, RAB10, RAB12, RAB17, RAB22A, RAB23, RAB31, RAB32, RAB3B, RAB3GAP2, RAB5C, RAB7A, RAB8A, RAB9B, RABAC1, RABGAP1, RABGAP1L, RAC2, RADX, RAE1, RAET1L, RAI1, RAI14, RAN, RAP2A, RAPGEF5, RAPH1, RARRES2, RARS1, RASEF, RASGRF2, RASIP1, RASL11B, RASSF4, RBKS, RBM3, RBM39, RBMX, RBPMS, RCN1, RCOR3, RDH10, RDH14, RDX, RECQL, RECQL4, RECQL5, REEP3, REEP5, RELB, RER1, RESF1, RETREG1, RETREG2, RETSAT, REV3L, REXO1, REXO4, RFC3, RFK, RFNG, RFTN1, RFWD3, RFX1, RFXAP, RGCC, RGMB, RGS2, RGS9, RGS9BP, RHBDD1, RHOA, RHOB, RHOBTB3, RHOG, RHOQ, RHOV, RHPN1, RHPN2, RIDA, RIMKLA, RIOX1, RIPK4, RMND5A, RNASEH1, RNASEH2A, RNASET2, RND2, RNF103, RNF115, RNF149, RNF152, RNF169, RNF187, RNF2, RNF215, RNF223, RNF227, RNF26, RNF32, RNF43, ROCK1, ROCK2, ROR1, ROR2, RP2, RPE65, RPL15, RPL21, RPL26L1, RPL27A, RPL3, RPL39L, RPL4, RPL7L1, RPN1, RPP30, RPRML, RPS12, RPS27A, RPS5, RPS7, RRAS2, RRBP1, RRM2, RRP9, RSKR, RSL24D1, RTL10, RTL3, RTL6, RTL8B, RTL8C, RTN1, RTN4, RTN4IP1, RTN4RL1, RTN4RL2, RTP4, RUSF1, RYR2, S100A3, S100A6, S100B, S100PBP, S1PR2, SACK1B, SAMD1, SAMD15, SAMD4A, SAMM50, SAP30, SART1, SAT1, SBDS, SBK1, SBNO2, SCAP, SCARB2, SCCPDH, SCD, SCD5, SCNN1A, SCNN1B, SCNN1G, SDC2, SDC3, SDC4, SDF2L1, SDHB, SDK1, SDR42E1, SEC14L2, SEC22B, SEC31B, SEC62, SEC63, SEL1L, SELENOM, SELENON, SELENOS, SEMA3A, SEMA3G, SEMA4B, SEMA6B, SEPTIN5, SEPTIN9, SERINC1, SERPINB6, SERTAD4, SESN1, SESN3, SESTD1, SET, SETD7, SF3A1, SF3B5, SF3B6, SFN, SFRP1, SFRP2, SGCB, SGK1, SGPL1, SGPP1, SGTA, SH3BP2, SH3BP5, SH3GL1, SH3RF3, SH3TC2, SHANK2, SHANK3, SHC3, SHISA5, SHISA9, SHISAL1, SHROOM2, SIK2, SIRT7, SIVA1, SIX1, SIX2, SIX4, SKIDA1, SLC12A4, SLC16A10, SLC1A4, SLC1A5, SLC20A1, SLC22A4, SLC22A5, SLC25A15, SLC25A17, SLC25A21, SLC25A22, SLC25A23, SLC25A24, SLC25A4, SLC25A5, SLC25A51, SLC26A2, SLC27A1, SLC2A1, SLC2A12, SLC2A4RG, SLC2A9, SLC30A5, SLC30A9, SLC31A1, SLC31A2, SLC35A4, SLC35C1, SLC35E1, SLC35F3, SLC35F5, SLC35F6, SLC36A4, SLC38A10, SLC38A2, SLC38A8, SLC39A3, SLC39A8, SLC3A1, SLC3A2, SLC41A1, SLC45A3, SLC45A4, SLC4A1AP, SLC5A6, SLC60A2, SLC67A1, SLC68A1, SLC6A15, SLC6A16, SLC71A1, SLC71A2, SLC7A1, SLC7A5, SLC7A6OS, SLC9A2, SLCO4A1, SLF1, SLFN12L, SLK, SLX4, SMAGP, SMARCD3, SMC5, SMG6, SMG8, SMIM3, SMO, SMPD2, SMYD2, SMYD5, SNAI1, SNAI3, SNAPC1, SNAPC2, SNED1, SNIP1, SNN, SNRK, SNRNP48, SNTA1, SNTB1, SNX29, SNX30, SOCS2, SOCS5, SOD2, SORBS3, SORCS2, SORL1, SOWAHC, SOX12, SOX15, SOX18, SOX2, SOX4, SP100, SP2, SPAAR, SPAG5, SPATA46, SPCS1, SPCS3, SPECC1, SPEG, SPIN3, SPIN4, SPINDOC, SPINT2, SPIRE2, SPMAP2, SPOCK1, SPON1, SPP1, SPPL3, SPRY1, SPRYD3, SPSB4, SPTA1, SPTB, SPTBN1, SPTBN5, SPTLC2, SQSTM1, SRBD1, SREK1IP1, SRPX2, SRRM5, SRSF10, SRXN1, SSC5D, SSNA1, SSU72, ST3GAL2, ST8SIA2, STAC, STAC2, STAG1, STARD10, STAT4, STC1, STIL, STK11IP, STK17B, STK32C, STK38L, STMN1, STN1, STRAP, STRN, STX11, STX6, STXBP4, SUCLG1, SUFU, SULT1E1, SUPT20H, SUSD4, SUSD5, SVBP, SVEP1, SVIL, SWSAP1, SYMPK, SYN2, SYNE1, SYNJ2BP, SYNM, SYNPO, SYPL2, TACO1, TADA2B, TAF13, TAF1B, TAF5L, TAF7, TAF9B, TAMM41, TANK, TARBP1, TBC1D8B, TBC1D9, TBCD, TBL1X, TBX18, TBX2, TBX20, TBXA2R, TCF25, TCF7L2, TCFL5, TCOF1, TCTN3, TDP2, TEC, TEDC1, TEKTIP1, TENM4, TENT5A, TENT5B, TENT5C, TERF1, TERT, TESMIN, TET1, TEX15, TFAP2A, TFAP2C, TFCP2L1, TFDP2, TGFB1, TGFB1I1, TGFBI, TGIF1, TGM1, THAP2, THBD, THBS1, THNSL1, THOC2, THRB, THUMPD3, TIGAR, TIGD1, TIGD6, TIMM10, TIMM10B, TIMM13, TIMM17A, TIMM44, TIMP1, TIMP2, TIMP4, TIPE1, TLCD1, TLK1, TLL1, TLR3, TM4SF1, TM7SF3, TM9SF2, TM9SF3, TMCO1, TMCO4, TMED1, TMEM100, TMEM109, TMEM115, TMEM120B, TMEM140, TMEM14A, TMEM167A, TMEM17, TMEM170B, TMEM178B, TMEM18, TMEM184A, TMEM184C, TMEM192, TMEM201, TMEM214, TMEM238, TMEM242, TMEM248, TMEM260, TMEM33, TMEM37, TMEM38A, TMEM38B, TMEM41A, TMEM41B, TMEM47, TMEM50A, TMEM61, TMEM63A, TMEM65, TMEM82, TMOD1, TMOD3, TMPO, TMPPE, TMPRSS11D, TMPRSS15, TMSB15A, TMT1B, TMTC1, TMX4, TNC, TNFAIP1, TNFAIP2, TNFAIP6, TNFRSF10A, TNFRSF10D, TNFRSF11B, TNFRSF12A, TNFRSF13C, TNFRSF1B, TNFRSF21, TNFSF4, TNFSF9, TNIP3, TNN, TNNC1, TNNI3, TNPO3, TNS1, TNS2, TNS4, TOMM22, TOMM70, TONSL, TOP1MT, TOR4A, TOX, TP53I3, TP53INP1, TPCN1, TPGS1, TPR, TRABD2B, TRAF2, TRAF4, TRAF7, TRAM2, TRAPPC10, TRERF1, TRHR, TRIAP1, TRIB2, TRIB3, TRIM14, TRIM17, TRIM2, TRIM29, TRIM47, TRIM56, TRIM58, TRIM59, TRIM66, TRIOBP, TRIP6, TRMT10B, TRMT1L, TRMT61B, TRPA1, TRPV2, TSC22D1, TSLIG3A, TSLIG3B, TSPAN12, TSPAN33, TSPAN7, TSPAN9, TSPYL1, TSPYL2, TSPYL6, TSR3, TTBK2, TTC12, TTC14, TTC17, TTC27, TTC3, TTC32, TTC5, TTC7A, TTC9, TTLL11, TTPA, TTYH3, TUBB2A, TUBB4B, TULP3, TUSC1, TUSC2, TWIST1, TXLNA, TXNDC5, TXNIP, TXNL1, TYW1B, UBA1, UBAC1, UBALD2, UBAP1L, UBC, UBE2J1, UBE2M, UBE2S, UBE3C, UBE3D, UBIAD1, UBL3, UBL4A, UBN1, UBQLN2, UBTD2, UBXN2A, UCN, UCP3, ULBP3, UNC5A, UNC5C, UNK, UPF3A, UQCC4, UQCRC2, UQCRFS1, USB1, USE1, USH2A, USP11, USP12, USP18, USP2, USP27X, USP36, USP6NL, UTP11, UTP25, UTRN, UXS1, VAMP3, VAMP5, VAMP8, VASH1, VAV3, VEGFC, VEGFD, VGF, VIM, VPS4A, VPS4B, VPS53, VSIG10, VSIG2, VSTM2L, VTI1B, VWA5A, VWF, WBP11, WDFY3, WDR1, WDR43, WDR45B, WDR55, WDR73, WEE1, WHRN, WIPF1, WNK1, WNT11, WNT4, WNT5A, WNT8B, WNT9A, WWC2, WWC3, XAB2, XDH, XKR8, XPNPEP3, XPOT, XRCC2, XRCC3, YAE1, YARS1, YARS2, YBX3, YEATS4, YIPF3, YIPF4, YJU2, YRDC, YWHAG, YWHAQ, ZBTB1, ZBTB10, ZBTB11, ZBTB20, ZBTB39, ZBTB4, ZBTB45, ZBTB47, ZBTB7C, ZC3H15, ZC3H4, ZC3H6, ZCCHC14, ZCCHC18, ZDHHC5, ZEB2, ZFHX2, ZFHX4, ZFP36, ZFP36L2, ZFP41, ZFPM1, ZFTA, ZKSCAN2, ZMAT2, ZMIZ1, ZMPSTE24, ZMYM2, ZMYM5, ZNF121, ZNF124, ZNF134, ZNF256, ZNF263, ZNF280C, ZNF284, ZNF318, ZNF35, ZNF350, ZNF358, ZNF367, ZNF385B, ZNF385D, ZNF425, ZNF440, ZNF443, ZNF45, ZNF483, ZNF496, ZNF497, ZNF512B, ZNF513, ZNF516, ZNF532, ZNF543, ZNF579, ZNF584, ZNF589, ZNF614, ZNF622, ZNF649, ZNF652, ZNF680, ZNF697, ZNF706, ZNF709, ZNF782, ZNF8, ZNF808, ZNF860, ZNF862, ZNF865, ZNF875, ZNRF1, ZPR1, ZSWIM5, ZSWIM6, ZSWIM7, ZSWIM9, ZYG11B, ZZEF1

Column: 41467_2025_59804_MOESM7_ESM.xlsx-Fig_1h-Unnamed_1
Genes (196): AEN, APEX1, APLF, APTX, ATM, ATR, ATRIP, BIVM-ERCC5, BLM, BRCA1, BRCA2, BRIP1, CCNH, CCNO, CDK7, CENPS, CENPX, CHEK1, CHEK2, CUL3, CUL4A, CUL5, DCLRE1C, DDB1, DDB2, DMC1, DNTT, ELOA, ELOA2, ELOB, ELOC, EME1, EME2, ERCC1, ERCC2, ERCC3, ERCC4, ERCC6, ERCC8, EXO1, FAAP100, FAAP24, FAN1, FANCA, FANCC, FANCD2, FANCE, FANCF, FANCG, FANCL, FANCM, FEN1, GTF2H1, GTF2H3, GTF2H4, GTF2H5, HES1, HFM1, HLTF, HMGB1, HUS1, HUS1B, LIG1, LIG3, LIG4, MBD4, MLH1, MLH3, MMS19, MNAT1, MPG, MRE11, MSH2, MSH3, MSH4, MSH5, MSH6, MUS81, MUTYH, NBN, NEIL1, NEIL2, NEIL3, NHEJ1, NTHL1, PALB2, PARP1, PARP2, PARP3, PARP4, PCNA, PEDS1, PER1, PER2, PER3, PMS1, PMS2, PNKP, POLB, POLD1, POLD2, POLD3, POLD4, POLE, POLE2, POLE3, POLE4, POLH, POLI, POLK, POLL, POLM, POLN, POLR2A, POLR2B, POLR2C, POLR2D, POLR2E, POLR2F, POLR2G, POLR2H, POLR2I, POLR2J, POLR2J2, POLR2K, POLR2L, PPP4C, PPP4R1, PPP4R2, PPP4R3A, PPP4R3B, PPP4R4, PRKDC, RAD1, RAD17, RAD18, RAD23A, RAD23B, RAD50, RAD51, RAD51B, RAD51C, RAD51D, RAD52, RAD54B, RAD54L, RAD54L2, RAD9A, RAD9B, RBX1, RDM1, RECQL, RECQL4, RECQL5, REV1, REV3L, RFC1, RFC2, RFC3, RFC4, RFC5, RMI1, RMI2, RPA1, RPA2, RPA3, SEM1, SLX1A, SLX4, SMUG1, SPO11, TDG, TDP1, TELO2, TIMELESS, TIPIN, TOP3A, TOP3B, TP53, UBE2B, UBE2N, UBE2T, UBE2V1, UBE2V2, UNG, USP1, WDR48, WRN, XPA, XPC, XRCC1, XRCC2, XRCC3, XRCC4, XRCC5, XRCC6
